Paper: PMC13661522
Source: Rummagene, which extracts columns of genes from supplementary tables. Genes are given as human symbols even where the study used another organism, and not in the table's order.

Column: 41419_2026_9112_MOESM2_ESM.xlsx-Sheet1-Gene_name
Genes (204): ABLIM2, ABLIM3, ACSF2, ACSF3, ACTR3, AGTPBP1, AKR7A2, AKT1, ANKRD11, AP1S1, APOBEC3C, ARFIP1, ARHGAP29, ATP2C1, ATP6V1E1, ATRX, AUP1, B3GAT3, B4GALT1, BAG3, BCL2L13, BICC1, BIRC6, C11orf68, C1orf159, CAPZA2, CCDC134, CCDC22, CD81, CD82, CDK18, CENPV, CHTF18, CLCN4, CLK3, CNOT11, CNOT7, COMMD3-BMI1, COQ5, CSTF3, DCAF12L1, DCTN5, DCUN1D5, DDX20, DDX28, DDX59, DES, DHFR, DIP2A, DMAC2L, DNAH5, DPY19L1, DROSHA, EARS2, ECD, EHBP1L1, EIF4B, EIF4E2, EPB41L4B, ERBIN, ERCC3, FAF1, FBXO7, FMNL1, FMNL2, FOCAD, FOXO3, GALNT14, GCA, GLB1, GLB1L2, GOSR2, HDAC3, HDAC7, HEATR1, HLA-A, HOOK3, HPRT1, HPS3, HSPA12A, INPP1, IRF2BP1, KDM1B, KIF2C, KLC1, LEMD3, LGALS1, LMTK2, LRRC14, LUZP1, MAEA, MAGED4B, MAP2K7, MAP3K4, MAPK1, MCU, MED12, MED24, METAP2, MICU1, MRPL21, MRPL47, MRPS31, MYADM, NCAPD3, NEK9, NMD3, NOSIP, NSA2, NSUN5, OGFR, OGFRL1, ORC4, OTULIN, PABPN1, PARP4, PDCD11, PDCD2L, PDCD5, PEDS1-UBE2V1, PEF1, PEPD, PEX13, PFDN2, PHAX, PHKB, PHLPP2, PI4K2A, PIEZO1, PIK3R2, PITPNB, PKD2, PLAA, PLEKHG7, PNPLA2, POM121L2, PPM1B, PPP2CB, PPP2R5A, PPP2R5C, PRIM2, PRKCI, PRMT3, PSMB2, PSPC1, PTBP3, PTPN12, PTPN2, PTPN23, PTPRF, PTRH2, PTTG1IP, PXDN, RAB8B, RARS2, RBM34, RFC3, RFX1, RNF216, ROS1, SEC23IP, SEL1L, SELENON, SGTA, SIK2, SIN3A, SLC25A32, SLC44A2, SLC4A7, SLURP1, SMARCD2, SOST, SPART, SRGAP2, STEAP3, STIM1, STK38L, STK39, SUPV3L1, TAB2, TACO1, TASOR, TAX1BP1, TBC1D2, TCF25, TDRD5, THEM6, THUMPD1, TLCD4, TM9SF2, TMEM263, TRAF1, TTI2, UBE2O, UBE2Z, URB2, USP11, VIPAS39, WDFY1, YWHAH, ZC3H14, ZNF285, ZNF66, ZNG1E
